Gene lists read by software from the paper's tables and supplementary files (Rummagene). Names were converted to human gene symbols, whatever the organism studied; row order is not kept.

Genes (6): GPANK1 PRB3 C6orf47 CLIC1 MSH5 BAG6
Column: v1.xml-Table_1-Groups

Paper: PMC13539242
